Gene lists read by software from the paper's tables and supplementary files (Rummagene). Names were converted to human gene symbols, whatever the organism studied; row order is not kept.

Genes (12): CCP110 CNOT6 CREB1 DDX46 DHX15 HIF1A MAP4K3 PDS5B RBBP6 SF3B1 THUMPD1 YLPM1
Column: MOL2-17-1246-s001.pdf-0-qRT-PCR
Caption: from GENEWIZ (Suzhou, China). The sequences of primer and siRNA are listed in Tables **S1**  Fig. S1. Distribution of PWM scores of STAT1. Fig. S2. Bar charts of the values of the R score and PWM score (k max and k max3 ) of six known STAT1‐targeted genes. Fig. S3. STAT1‐binding probability and ‐binding preference. Fig. S4. Validation of predicted outcomes by using the loss‐of‐function approach to confirm the regulatory relationship between a TF and its target genes in lung carcinoma A549 cells. Fig. S5. Validation of predicted outcomes by using the loss‐of‐function approach to confirm the regulatory relationship between a TF and its target genes in prostate carcinoma DU 145 cells. Fig. S6. Validation of predicted outcomes by using the loss‐of‐function approach to confirm the regulatory relationship between a TF and its target genes in hepatocellular carcinoma Hep G2 cells. Fig. S7. Validation of predicted outcomes by using the loss‐of‐function approach to confirm the regulatory relationship between a TF and its target genes in colorectal adenocarcinoma HT‐29 cells. Fig. S8. Validation of predicted outcomes by using the loss‐of‐function approach to confirm the regulatory relationship between a TF and its target genes in breast adenocarcinoma MCF7 cells. Fig. S9. Validation of predicted outcomes by using the loss‐of‐function approach to confirm the regulatory relationship between a TF and its target genes in ovarian cancer SK‐OV‐3 cells. Fig. S10. Distribution of PWM scores of CREB1. Table S1. Primer sequences used in experiments. Table S2. siRNA sequences used in experiments. Table S3. List of the top 100 genes correlated with STAT1 in pan‐cancer. Table S4. The STAT1 binding score of the top 100 genes sorted by k max   Click here for additional data file

Genes (40): AIM2 APOL6 ARPC2 B2M BTN3A1 BTN3A3 BZW1 CD38 CSF2RB CTLA4 CXCL10 CXCL9 EIF2AK2 EPSTI1 GBP1 GBP4 GBP5 GCC2 GPN1 HAT1 ICOS IRF1 MMADHC P2RY10 PARP9 PDIA6 PTPRC SAMSN1 SEC63 SF3B1 SLC30A6 SP140 TAP1 TAP2 TLR8 TRIM69 TXNDC9 USP37 XRCC5 YWHAQ
Column: MOL2-17-1246-s001.pdf-1-Gene_name; MOL2-17-1246-s001.pdf-1-Ensembl_ID

Genes (43): ACTR2 APOL2 APOL3 ATF6 BCLAF1 BTLA CCR5 CDC73 CEBPZ CREB1 CTSS CUL3 DDX60 DYNC1I2 FASLG FBXO11 FCRL3 FYB1 GIMAP4 GIMAP7 GPR171 HLA-F HNRNPLL IFNG IRF8 JAK1 LANCL1 LCP2 NLRC5 P2RX7 PARP14 PIGK RAB1A RO60 SAMD9L SEPTIN2 STAT3 TNFAIP8 TRIP12 TSN UBD WDFY1 XAF1
Column: MOL2-17-1246-s001.pdf-2-SRBD1; MOL2-17-1246-s001.pdf-2-ENSG00000068784

Genes (11): AGPS DHX40 DHX9 NOD2 OAS2 PAPOLG PTPN22 RASSF5 SLC4A1AP STAMBP TNFSF13B
Column: MOL2-17-1246-s001.pdf-3-FCGR3A; MOL2-17-1246-s001.pdf-3-ENSG00000203747

Genes (7): CYBB L3HYPDH LARS2 MAX OR10G4 TNRC18 TRPM6
Column: MOL2-17-1246-s001.pdf-6-CCNYL2; MOL2-17-1246-s001.pdf-6-ENSG00000182632

Genes (7): BCKDK CXCL10 CXCL11 CXCL9 GPI IFI16 PRSS36
Column: MOL2-17-1246.pdf-9-IDO1

Genes (6): BCKDK CXCL1 CXCL9 GPI IFI16 PRSS3
Column: MOL2-17-1246.pdf-9-PWM_scoIrDeO_o1f_S

Paper: PMC10323881
